Paper: PMC1683949
Gene lists read by software from the paper's tables and supplementary files (Rummagene). Names were converted to human gene symbols, whatever the organism studied; row order is not kept.

Column: 1471-2105-7-515-S1.xls-2006-09-07-NAME
Caption: collected the mutant phenotype and evolutionary rate of mouse genes to evaluate SigFlux [see **Additional file 1**]  Additional File 1Genes, Mouse Swiss-Prot ID, MGI, mutant phenotype etc. This file includes mutant phenotype and evolutionary rates of mouse genes and also provides SigFlux, connectivity, and the clustering coefficients of all proteins in the signaling network  Click here for file
Genes (292): ADCY1, ADCY2, ADCY5, ADRB2, AKAP1, AKAP7, AKAP9, AKT1, APAF1, APC, ARHGAP31, ARHGAP32, ARHGEF12, ATF1, ATF2, AXIN1, AXL, BAD, BAG1, BAK1, BAX, BCAP31, BCL2, BCL2L11, BID, BIK, BIRC2, BIRC6, CABP1, CAD, CAMK1, CAMKK2, CARM1, CASK, CBL, CDC42, CDK5, CDKN2A, CHRM1, CHRM4, CHUK, CLIP1, CNR1, CREB1, CREM, CRIPT, CRK, CSK, CYRIB, CYTH2, DAB2, DAP, DAPK1, DFFA, DLG1, DLG2, DLG3, DLG4, DLGAP1, DMPK, DNAJC5, DPYSL2, DRD1, DRD2, DUSP1, DUSP10, DUSP4, DYRK1A, EEF1A2, EEF2, EEF2K, EGFR, EIF2AK2, EIF2AK3, EIF3A, EIF4B, EIF4E, EIF4G1, EIF5, ELK1, EPHA4, EPHB2, EPS15, EPS15L1, ERBIN, FADD, FAS, FBXW7, FER, FHL2, FOSB, FOSL1, FOSL2, FOXO3, FRAT2, FRK, FXYD5, FYN, GAB1, GABARAP, GAP43, GID8, GIT1, GPLD1, GRB10, GRB2, GRIP1, GRM1, GRM5, GRM7, GTF2B, GTF3A, HCK, HDAC3, HIPK2, HNF4A, HOMER1, HSP90B1, IGF1R, IGFBP2, IKBKB, ILK, INSR, IP6K2, IRS1, IRS2, ITSN1, ITSN2, JUNB, JUND, KAT2B, KCNIP3, KSR1, LCK, LIMK1, LRRC7, LYN, MADD, MAGI2, MAP1A, MAP1B, MAP2, MAP2K1, MAP2K2, MAP2K3, MAP2K4, MAP2K5, MAP2K6, MAP3K1, MAP3K11, MAP3K2, MAP3K3, MAP3K4, MAP3K5, MAPK7, MAPK8, MAPKAPK2, MAPT, MARCKS, MBP, MDM2, MITF, MKNK1, MPDZ, MTOR, MUSK, NAIP, NCK1, NCR3, NCS1, NEFH, NEFM, NFKBIA, NFKBIB, NHERF1, NRCAM, NTRK1, NTRK2, PABPC1, PDE1A, PDE1B, PDE1C, PDE2A, PDE3A, PDE3B, PDE4A, PDE4B, PDE4C, PDE4D, PDE5A, PDGFRB, PDK1, PICK1, PIKFYVE, PIN1, PKN1, PKN2, PPP1R12A, PPP1R12B, PPP1R14A, PPP1R1B, PRKCE, PRKD1, PRKDC, PRKG1, PRMT1, PRRT2, PSD, PTAFR, PTEN, PTK2, PTK2B, PTPA, PTPN1, PTPN11, PTPN5, PTPRN, RAB3IL1, RAF1, RALA, RALBP1, RALGDS, RAN, RANBP9, RAP1GAP, RAP2A, RAPGEF1, RASA1, RASA4, RASGRP1, RASGRP3, RB1, REPS1, RET, RGS19, RGS2, RGS4, RHEB, RHO, RIT2, RPS6KA5, RPS6KB1, RYR1, SHANK2, SHC1, SIVA1, SLC6A1, SMAD4, SNAP25, SNAPIN, SOAT1, SOD1, SPEN, SPHK1, SRC, SRF, SRP54, SRPRA, SSTR1, SSTR2, STAT1, STK24, SUMO1, SUMO2, SUMO3, SV2A, SYK, SYNGAP1, SYNJ2BP, TAMALIN, TBP, TBR1, TIAM1, TNFRSF1A, TNIK, TOM1L1, TP53, TRADD, TRAF2, TRAF4, TRAF6, UNC13B, USP11, VASP, VAV1, VDAC2, VRK1, VSNL1, WASL, XIAP, XYLT2, ZAP70
